Paper: PMC8181176
Source: Rummagene, which extracts columns of genes from supplementary tables. Genes are given as human symbols even where the study used another organism, and not in the table's order.

Column: main.nxml--Gene
Caption: 2 (CPT2), long-chain acyl-CoA dehydrogenase (LCAD), LPL, and glyceraldehyde-3-phosphate dehydrogenase (GAPDH) are listed in **Table 2**  Gene-specific primer of the lipid metabolism-related genesFATP1ReverseH-FABPA-FABPATGLCPT1CPT2LCADLPLGAPDH
Genes (7): CPT2, FABP3, FABP4, GAPDH, LPL, PNPLA2, SLC27A1
